Paper: PMC4945013 (part 3 of 5)
Source: Rummagene, which extracts columns of genes from supplementary tables. Genes are given as human symbols even where the study used another organism, and not in the table's order.

Column: pone.0157937.s007.xlsx-Supp_tableA_csv-Unnamed_15
Genes (46): MUC2, EREG, IL17D, OCA2, IL4, FMO3, ITGB2, EDNRB, TREM1, CXCL1, PMCH, RORC, PAFAH1B1, FUT1, FABP2, CCR6, TNFRSF11A, IL2, TBXT, TLR3, SAA1, HSPA5, TTC7A, TLR4, TLR2, IL17A, STAT3, CRP, HTT, ASL, TRAM1, EGF, IL1A, FOS, MTTP, FOXP3, TLR9, TICAM1, CD47, DDIT3, IL6, IL10, HIF1A, CXCL8, NOD2, HADHA

Column: pone.0157937.s007.xlsx-Supp_tableA_csv-Unnamed_17
Genes (693): IL6, APOA4, UPP2, OPHN1, AMT, GABRA5, CYP2D6, PTPRD, GRIK3, CRKL, SND1, COL11A1, HDAC5, SLC6A4, DHFR, CDH7, CLASP2, GABBR1, ATP7B, DLG3, MECP2, KIR2DS5, PPARG, ARID1A, SPON1, PTGER3, ALK, HTR2A, HTR3C, ADRA2A, ATXN2, GLRA3, NLGN4Y, ABCC2, ACSS3, PDE6A, TMEM185A, PDCD1, KCTD7, VIPR2, CYFIP1, CYP2A6, FGA, FMO3, SCN2A, PPP1R1B, CYP2C19, GRPR, ADCY7, FAN1, PAPLN, CTSD, GSTA5, CUX1, APC, MLH1, SORCS3, ADRB2, IFNL3, CSTB, HLA-DRB1, CHRNB4, CACNB4, ITGB3, IL1B, IRS1, TREX1, BHLHE41, CXCL8, SCN5A, SMS, AFF2, DHCR7, CRP, ADH1A, NXPH1, SOD2, TCN2, GRM8, MBD5, GRM1, DCLK2, CYP27B1, MAPK8IP2, ZBTB32, MSH2, PER3, TTR, ADORA1, LGI1, KCNQ1, ASIC1, ERBB4, FAT4, FGF14, LAMB1, LTA4H, WWC1, GRM7, ADAMTS16, SMARCB1, PDE10A, BHLHE40, ALDH5A1, CPT2, CCL2, PAFAH1B1, FREM3, ORM1, HNF4A, IDH1, BANK1, GRIK1, ALG9, GBA1, ADRA2C, AKT1, MTHFR, CYP2C8, NELL1, SLC9A6, SLC29A1, GRM4, ELOVL4, DNAAF4, ZFYVE26, TIRAP, HLA-C, FEZF1, CYP3A5, UGT1A9, MACROD2, SV2C, KRIT1, DAB1, ARHGAP11B, MFSD8, LHCGR, ADH7, CLCN4, IL1R1, MT-ND4, TLR9, CYP7A1, ALOX5AP, SMC1A, CALCRL, P2RX7, ABCG1, FCGR3B, NRG1, GABRA6, HAPSTR1, AGAP1, ESR2, GCHFR, SLC29A2, DAO, PAH, ABCA7, SMARCA4, GABRG2, AP3M2, ATP1A2, CDK5, KHDRBS3, GRIN2A, PHF8, HTR3D, GABRA2, SLC29A4, PIGA, KCNQ2, IL21, RELN, DBH, SLC1A1, TSC2, GABARAP, ABAT, BLK, SRPX2, ABCA13, RNF213, UPF3B, NR1I2, XBP1, FGF2, CLCN3, FYN, PCDH19, DOCK3, CDH17, CLCN1, FASN, ADH1B, ACSL4, FCGR2A, MAOA, ADA, VIP, NF1, VAMP2, OSBPL6, ACP1, DCX, ADCY2, PDE5A, CHAT, F5, SLC2A1, DAOA, CPLX2, AGT, RORA, MSR1, KLK8, VWA8, AP5Z1, RALBP1, AQP4, GLUD2, NT5E, VRK2, MTRR, SLC2A3, SLC17A8, EGF, CLCN7, IL24, EPHB1, DRD3, KCNH2, MTNR1B, RORB, CMTM8, GABRB1, KCNJ10, IMPA2, APP, FABP3, CALHM1, DEPDC5, XIRP2, ABI3BP, STAT4, GRIK2, FABP5, HSPA1B, UBE2A, GSTA3, DRD4, NRXN1, ARC, GDNF, POR, ARID1B, UCN2, ABCC1, POLR3C, STXBP1, CDH13, CYP2B6, PLD5, BAG6, GFRA1, AFAP1L1, SLC28A2, AR, ALDH2, CLN5, PAWR, SCN3A, ITGAM, FOXO1, CMYA5, PHF6, C3, ATRX, TNFRSF13B, MMP2, LAMB4, SLC28A1, SORCS1, CPT1A, ADCY1, KCNE1, PEX10, PDE6C, UGT1A6, CYP19A1, STX1A, NKX2-5, CD3E, LMX1B, CYP11A1, SLC6A5, TPP1, FOSB, DRD5, SLC6A11, VPS13B, SCN1B, ABCB6, CYP3A4, ACE, MEP1A, RBFOX1, HLA-A, ARX, TP53, ATXN1, PER2, GOLGA8H, UGT1A3, LTA, HOMER1, TGFBR2, CSF2RB, IDO2, CPOX, MED12, PAM, ADCY5, CNR2, CDKL4, NPY, MBD6, FABP2, DDR2, HP, GNB3, CHMP2B, CLCN5, TBX21, ADH4, ARHGEF9, TAP1, OR4B1, GLI3, ATN1, ADRA1B, IRF5, SCN2B, NOS2, CACNG3, GSTM1, FZD3, KDR, GAD1, GSTA4, CPLX1, DRD2, SLC1A2, MCHR1, NHLRC1, KCNJ11, CLCN2, ITIH1, ITIH4, EIF4E, POLG, NIPA1, SLC6A3, LAT, SERPINE1, IL4, SETDB2, INSR, SV2B, BRD2, HTR1B, ABCC6, CUL4B, APOO, ABCB1, UBE3C, CNP, CYP24A1, DMTF1, ADRB1, SLC6A1, NLGN1, GSTT1, MPDZ, ALDOA, SLC4A3, ABCG2, GSR, SLC6A2, LHB, BAIAP3, ADCY9, IL1A, GSTM3, HTR1D, NIPA2, AP1S2, MMP8, CSNK1G2, MBL2, SCN7A, SYN2, SLC9A1, GAD2, LEF1, PDE2A, CSMD2, GABRB3, HMGB4, HCN1, CYP2C9, SIRT1, PAX5, GABRE, CHRM5, ENPEP, SCN8A, SCN9A, TRIP12, SYT1, CBS, HEPACAM, KCNJ9, ADH5, UGT2B7, IL1RN, HSPA1A, HTR2C, UBR5, GPRIN2, PXK, CDH10, NPY2R, IKBKE, TIMELESS, BDNF, GZMK, CDKL5, CPM, CREBBP, SHMT1, CYP11B1, SIGMAR1, KIR2DS4, CYP1B1, GABRA4, GRIN2B, ATP1A3, CD40LG, EMP1, DDHD2, ABCC5, KCND2, CNR1, EPHX1, PTPN22, DLX2, MAGI2, CD14, KMO, FOLH1, KCNMB4, PTEN, CHRFAM7A, PHOX2B, SACM1L, TIMP4, MMP9, ASIC2, EFHC1, SLC6A14, MYH11, MARCHF6, GABRA3, GCH1, P2RX4, RHAG, CPA2, CREM, CSNK1D, CAMKK2, YWHAE, ADK, TUBGCP5, KIR3DS1, NT5C1B, LEP, CYP17A1, GHSR, LARGE1, SYNGAP1, GLRB, SPG11, LGI4, DRD1, MDGA2, ADCY4, KCNT1, PRKCB, GLRA1, ADCY6, CNOT3, MC3R, WNT7A, PDE1C, TMEM243, MAPT, TPH2, PROKR2, ZNF80, COBL, FOXG1, FABP7, SV2A, GRIN1, FA2H, PTK2B, ANKK1, LASP1, RHCG, GABRP, ADH6, NPY5R, STK38, HNRNPU, PMM2, KDM5C, KCNQ3, GABRB2, GRIP1, ELP4, GRM2, MTR, GRIN3A, HLA-DQB1, SEZ6, ACADM, ADCY8, KCNE2, ANO3, CHRM3, SH3BGRL2, ALKBH3, CLOCK, SMARCA2, FMNL2, FAS, GRID1, CTLA4, TRPC4, MICA, PRRT2, CAMSAP2, IDH2, CD40, SYNE1, PRNP, SEZ6L2, POU6F2, KCNJ6, NFATC2, TNF, KIF3A, AGRP, DLG2, SYT11, UGT1A4, EMX2, PDYN, ABLIM1, TNFSF4, NPY1R, CDH9, FCGR3A, CHRNB2, UCN, KCNMB3, GRIA3, GABRR2, CHL1, ASAH1, IL6R, CRK, CSNK1E, KCNJ3, GRK5, GRM5, UST, ADH1C, MFAP4, CUX2, ESR1, C10orf88, HLA-B, GC, HMGA2, MC4R, OPRM1, LGSN, SPG21, CGA, GPX1, FOXP2, MAOB, HTR1A, APOE, HTR3E, TOMM40, F2, INHA, SLC9A3, FOLR2, MEFV, TLR4, PHRF1, FMR1, SLC22A4, KCNIP4, LEPR, CC2D2A, CCDC148, TNFRSF21, ARRB1, SCN1A, HTR2B, IL1RAPL1, RASGRP1, NDE1, REEP5, GSS, IQSEC2, MC2R, VPS33B, GJA1, PABPC4L, SLC25A27, ZDHHC9, EPM2A, CTNND2, CYP1A2, ASTN2, GABBR2, IRS2, TSPAN12, SMARCE1, TSC1, HCN2, FSHB, FASTK, FADS1, MVP, ATXN3, NQO1, PGP, CHD2, IFI44L, CYP2R1, CPS1, AGO1, MEF2C, DYRK1A, AXIN2, TPH1, COMT, TRPA1, GLUD1, STS, ABCB4, MAGI1, CNTN4, LSAMP, ME2, GABRD, GSTM4, ST3GAL6, IL10, MTHFD1, PNPO, UGT1A1, SETDB1, NLRP3, ZEB2, NR3C1, TRIM32, NFIL3, VDR, IL20, ADORA2A, GABRA1, APAF1, CYP1A1, CLCN6

Column: pone.0157937.s007.xlsx-Supp_tableA_csv-Unnamed_18
Genes (36): INHA, MAOA, EPHB2, FXR1, DMD, AFF2, OCA2, FXN, ATN1, TH, SLC6A4, IL6, KIT, HTT, SMN1, MECP2, BDNF, ATXN3, DLG4, KRT8, CYFIP1, HDAC9, FXR2, BRCA1, PSMB5, AR, CHD2, HOXA1, GDI1, ATXN1, PRB1, FMR1, HDAC4, BRCA2, DMPK, APOE

Column: pone.0157937.s007.xlsx-Supp_tableA_csv-Unnamed_19
Genes (1125): DRD2, HSPA2, GSDMB, PDGFRA, TRPM6, XDH, HAPLN1, CYP4F2, SLC16A9, ADRA2A, FGB, AARD, CDKN2B, RPS6KA3, KRAS, PBX2, TGFB2, BEND3, SERPINE1, KIF21B, FUT2, PLP1, MMP2, VDR, SLC22A1, BRAF, FOSB, SMARCA2, HTR2B, DOCK3, MT1X, COL1A1, GCNT2, BGN, EIF4H, TRPV1, FCRL3, ENG, PLCE1, CDKN1A, IRF1, GSTT1, PPIA, F2, RFC1, USP9X, MYLIP, NFKBIL1, SLC25A5, CCDC91, ZNF365, HSPA1L, PDGFRB, ZBTB38, ELOVL2, ATF2, MBD5, ABCC4, SLC22A23, AOX1, CNTN5, ENPEP, IRAK2, CYP7A1, CYLD, SMARCE1, TNFRSF13B, HLA-C, HACE1, IL1R1, RORB, ATG10, ILRUN, KIF4A, AP3M2, PUS10, GUCA2B, MTRES1, FLT1, APC, DCBLD1, MST1, MT1G, ENTPD5, CLDN1, JUN, WASF1, CALHM6, SLC16A10, MAP3K14, CYBA, IL2RA, LCE3C, GYPB, SLC6A4, CEACAM6, IL7R, FOXP3, SPINK5, ISX, UBR1, KCNQ5, CCL7, TNFAIP3, IL19, ST6GAL1, CALCOCO2, PSMD3, MAPK13, CCL3, POMC, MADCAM1, ERAP1, TFF1, TLR7, GCKR, ADAM17, FAM135A, PIK3CA, IL17D, SELL, CADM1, OCA2, MAN1A1, HLA-DRA, NDP, HLA-DPA1, SOD2, NCALD, XRCC1, MOK, GPBAR1, AIF1, MAP3K1, GMPS, COL3A1, TGFB3, RAC1, CYP3A5, FADS2, GPSM3, CBS, CASP9, IL5RA, FAF1, OLIG3, NFKBIA, IRGM, ECM1, HMOX1, VEGFA, CADM2, BDNF, MAGI2, CD24, SLC9A6, CDHR4, HNMT, BLTP1, MAPK11, FN1, NICN1, LPIN2, MRPL19, F5, POU2F1, PCDH19, IGSF6, DEFB4A, MBD6, PSMG1, ELMO1, ATP5IF1, TSBP1, LIN7A, IHH, FHIT, TLR3, RAB18, PDSS2, AGR2, CREM, PTPN22, PALB2, ABCB1, CTSH, SOAT1, PYY, ZMYM3, NLRP12, ROS1, PSRC1, CD55, TNFRSF13C, KHDRBS3, NR2E1, GRN, ABCG2, NLRP10, ATG4D, MSMB, MRPS9, KIR2DL2, ZMIZ1, TLR2, RTEL1, GTF3C6, KCNK9, OPLAH, GGH, WASHC1, ZNF300, TTC7A, IL16, COL1A2, KIF5A, PSMB5, FAM184A, LACTB, MAGI1, DMBT1, TGFB1, GLP2R, SLC7A9, TEAD1, IL4, MOCOS, TSPAN7, TRAIP, IL17C, HLA-DQB1, SLC6A8, C4BPA, CD207, MTR, CLDN4, MEP1A, CD70, ERAP2, POFUT2, IL13, IL1B, GAPDH, KDM5C, TANK, OXTR, TCOF1, FIG4, BCL3, SMURF1, UBE2A, GPR161, STAT5A, PSTPIP1, IGF2, THBS1, GLS2, SZT2, PADI4, MMP14, NFKB1, SLC26A2, C3, MCAT, SMAD2, IDO1, IL13RA2, MT1E, CXCL5, TGFBR3, LTBP1, CDK6, ABLIM1, NR1D1, STAT5B, PGLYRP3, TTN, UGT1A7, MLH1, POMT1, HP, NOS3, UBE3A, AGT, SNX3, ERBB3, GLI1, NPS, SPTB, SESN1, KLHDC1, TCF4, FCER1A, NR1H4, ZPBP, COL5A1, TRDN, TSPAN8, DEFA5, NR1H2, SLC2A9, CUX2, ERCC2, DERL3, IFIT3, NOTCH4, JAKMIP1, RAVER2, CIBAR2, ADAD1, DIO1, SMURF2, CAT, TLR1, DAG1, CCL24, NR0B1, PTPRC, RUNX3, IL22, PPARGC1A, SLC11A1, TLR10, PGAP1, CLCN7, CCR5, VIM, NKAP, ACADM, GPR35, EDIL3, HLA-DRB4, IRAK3, LEPR, VCX3A, PHGDH, RNF186, TNFRSF1A, CLCN6, TFAP4, PQBP1, MAP3K7, FCGR2A, BTNL2, CLCA2, NLRP9, RXRA, SBNO2, ZPBP2, ALPL, IL33R, PTPN11, NOD1, SELP, TG, CCHCR1, MPO, USP15, MED24, CNR1, NDST3, NR3C2, LRRK2, MVK, CXCL12, NT5DC1, IKZF1, KIR2DL3, CRP, TNFRSF11B, CCL11, IKBKG, STAT6, MEF2C, SOCS5, S100Z, EGR1, HPRT1, PTPN2, TRIB1, IL18R1, BPI, FUT8, SYP, FUT1, IKBKB, MECP2, RETN, KMT5B, CXCL11, NR1I2, CALR, CDK11A, ARHGEF2, HNF4G, LSP1, IL26, HORMAD2, NR2F2, DEFB1, SCML4, TRIM66, MARCKS, ARPC1A, LY96, PLA2G2E, RPL9, OTUD3, IL23A, MACROD2, SLC26A3, TJP1, CHD2, GALNT2, ABO, SURF1, HTR3A, RIGI, DLD, DCTN5, TNFSF10, UBA7, TRAF3IP2, IL23R, LPA, SMAD5, IRAK1, TTR, IL24, MMP1, KRT8, HTR1A, SLC22A16, RHOA, XPO1, P2RY4, HSPA1B, STAG2, CX3CR1, RNPEPL1, PDCD1, HSPA5, CD14, HEATR3, MUTYH, FCHSD2, TRAF3, HGF, VCAM1, ACKR1, ACADS, AMT, TF, GPR6, LPP, NR3C1, TNFRSF17, CDH3, NPSR1, RAC2, OR5V1, NQO1, NLRP14, IVD, PPIL6, FBXO38, DENND1B, KCNN4, DNMT3A, CXCR1, CRH, CEP43, SST, HMGCS2, FAAH, MAPK14, IL37, CFH, SOCS1, HERC2, ARPC2, IL10RA, CAVIN1, AGMAT, PON1, PDPR, CENPW, NOS2, HLA-DRB1, AFG1L, SETBP1, SMAD7, CLEC10A, ATG5, APLNR, SLC22A5, TNFRSF8, NLRP4, RGMA, GSDMA, RAB3GAP1, HTR3E, LBP, SOCS2, MMP12, IFITM1, APOE, JUND, SLC6A7, TIMP3, ARMS2, SLC15A4, DSE, LTA, KSR2, EGFR, RPF2, PHF11, GNB3, FAS, NR0B2, TSLP, MMP9, NUS1, LARGE1, CPAMD8, AURKA, MAPT, IL15, CLCN1, LTBP4, USP25, CLIC1, SHANK2, GRB2, IL1RAP, WBP4, PTPN6, TGFBR2, CAPN14, ZFAND6, CARD9, PON2, TBC1D7, MBL2, TRPM2, COX8A, PARD3, IL5, TLR4, ARMC2, ELF1, VIP, TRAF1, BANK1, FIS1, CCL4, NHERF4, ITGB3, CCK, MT1H, ZFAT, FGF2, TIMP4, FOXO3, ITLN1, IL33, PTGS2, NDUFB6, IMPDH1, ULK1, MT2A, ACE, MASP2, NCF2, MGAT3, TBR1, CLSTN2, TFDP1, SCUBE3, ADA, CD40LG, KLRC4, YDJC, IL10RB, LY75, PPARA, SMAD1, RAB40AL, ITGAM, KLB, C10orf67, PTPRD, AKT2, CYP27A1, P2RX7, CSF2, HPS5, CCL21, CYP2A6, MT1M, TUBGCP5, TP53, COX11, NSF, CLDN2, TPH1, GJA1, SLC2A4, UGT2B17, MYDGF, PER3, NLRP5, TBC1D24, RALBP1, IGF1, MICAL1, TLE1, VCAN, NSUN2, MGLL, TLR6, NXPH1, XIAP, TCF12, PREP, NLRP6, PTGS1, CLEC1B, REL, ABCC5, NLRP8, TREM1, ZEB2, SIGLEC8, FRK, JAK2, SEPSECS, MACC1, L1CAM, CUL2, GRID2IP, PSMD1, LCT, GAS7, RPS23, HSF2, SLC22A4, SOCS3, MAP2K1, REG1A, IL38, NR5A2, CCL2, TLR5, CCL26, GH2, TAF3, LAMB1, PTGER4, SLCO1B1, LRRTM2, POMK, CFHR3, LAG3, IL2, RRM2B, B4GALT1, CD40, IL6, GPER1, TDRD9, RAB32, AMIGO3, RAB3GAP2, OS9, REV3L, PGLYRP2, ATF6, CCNY, BSN, MMP3, FASLG, MMP28, AGTR2, OPHN1, USP40, REEP6, NIPA1, NLRP2, SYMPK, CD209, SELE, APEX1, ZNF266, TNFRSF1B, GRIK2, CYP2D6, CXCL16, CLEC7A, VLDLR, FOXP2, TAB1, DDO, NSD1, B2M, KRT38, VPS13B, PRKAR1A, STX8, TAGAP, ATM, BACH2, TIMP2, FOS, PHOX2B, CXCR3, SLC10A2, FLG, HHIP, MT1F, AOC1, ETFDH, RPL7, POMT2, PLA2G7, SFTPD, EXOC2, CETP, CFB, MYD88, IMPDH2, HEBP1, CRHR1, DBP, MICB, HDAC2, MMP10, HTR2A, GABRE, MAPK1, SMARCB1, TRAF5, DLG5, DCX, SHANK3, CXCL10, USP4, SAA1, ZNF678, NT5E, PC, PRDM1, CYBB, SEPHS1, OPRM1, SERTAD1, SLCO6A1, MUC1, IL1A, SPAG17, KIF5C, CCKAR, TRAPPC9, SCN1A, PECAM1, MICA, CCN2, UPF3B, CHRM3, CTLA4, ICAM1, IL18RAP, CYP24A1, ABCF2, FGFR4, ITGAL, IGFBP3, VTCN1, REG3A, IL4R, TRAF4, SCD, CDX2, PSTPIP2, NOS1, NLRP11, IFNG, TBL1XR1, OR2B11, ZBTB33, IRF8, ST8SIA4, NOD2, UBE2L3, NHERF1, CCL18, CXCR4, TLR8, HNF4A, NLGN2, RAF1, GPC5, TGFA, CAPN8, EPX, MDM2, TNFRSF6B, MT3, CEP63, SLC38A9, P4HA2, RNF128, HLA-DQA1, NCF1, WDR36, EMSY, DAP, PSORS1C1, GABARAP, RUNX1, FADS1, IL21, M1AP, PAK3, CYP3A4, GPX1, TRAF6, MAX, HLA-G, NLRP7, CEP85L, IL17F, BRD7, NRXN1, CD247, ANKRD55, CSF1R, CLEC4A, EREG, FCGR3B, NGF, MIF, PRG2, SLC23A1, IL11, PPP2R5E, TYK2, OBSL1, F2RL1, NLRP1, IL2RB, CLEC16A, TFF3, MT4, OGG1, SMPDL3A, TLR9, ABCC3, MAPK3, HLA-B, CXCL8, PRODH, CYP27B1, TNF, CCDC122, MC4R, ORMDL3, TAB2, PRRC2A, NDUFAB1, SLCO3A1, SLC25A20, SLC7A13, TCF7L2, CCR2, NMRK1, EED, S100A12, AMD1, MTMR3, ZGPAT, PDLIM1, PGK1, TPMT, IRF5, TNFSF15, METTL23, RPLP0, LAMA4, ACP1, CDC42, SMARCD3, LYRM4, RSPH6A, CFTR, UGT1A1, TNIP1, SCN5A, CXCR2, CD58, GNE, CCL3L1, TMEM183A, CFHR1, CCL28, IFITM3, NELL1, HTATIP2, DAB2, ACTB, STAT1, IRAK4, FSTL5, MCM9, F13A1, IL18, DAGLB, FNBP1L, USP34, PRG3, RBP2, JAK1, GH1, DCC, ADRA2C, STXBP1, MT1A, AKR1C1, SMAD4, TNFSF18, CYP2C19, IL1RN, PPARG, NOX3, ANAPC13, MS4A1, MUC19, NFE2L2, SMAD6, EIF2AK2, PPARD, PLEKHG3, CCL13, ATG16L2, PDIA4, SYNGAP1, IL17A, KCNQ4, PDGFB, LACC1, CXCL9, ASCC3, CEP72, CXCL1, IL12RB1, CPEB4, CCND1, MMP8, CARD8, FKBP5, LPL, ICOSLG, ITPA, PCYT1A, PGLYRP1, ADCY9, PKIB, HMGB1, TBXT, NKX2-3, CDKAL1, TIMP1, MMD2, GSTP1, KDELR2, ANO6, IL1R2, GSTM1, SLC6A2, LCE3B, NUDT15, ATG4A, C2, FCGR3A, STAT4, DAO, EPHX1, MEFV, FUT3, ZDHHC1, FAM167A, GATA6, PRDX5, IL12B, IL17REL, BAZ1A, PHF6, CCL4L1, THOC6, HLA-A, MTHFR, FGF19, LIN28B, INPP5B, RPS9, NFATC2, FABP6, PGLYRP4, ATG16L1, RARRES2, USP3, HJV, POU3F3, ADAM33, EFEMP1, KIR2DS2, CACNG3, C5, RIPK2, MET, CCR6, IP6K1, NLRP13, STAT3, MT1B, CPS1, LCN2, GMPPB, CLEC2D, TPH2, MST1R, MMP13, SLC25A15, CCL20, ALOX5, SLC7A6, KLKB1, PPP3R2, LY86, KCNJ10, OXT, SLC15A1, RFX6, SMAD3, CYP1A1, MAPK12, GTF2E2, SPP1, ATXN2L, RAI1, IL12RB2, BRWD1, NRAP, THSD7A, ARFRP1, PDE4D, INAVA, BCL11A, MLX, SLC16A2, IFNGR2, TNRC6C, H1-3, CDH1, IDO2, TNFRSF14, OSTM1, NCF4, RMI2, CYP4F3, MYLK, ADAMDEC1, OSTF1, TGFBR1, MED12, XBP1, AGER, LMAN1, IL13RA1, TNNI3K, FYN, ZAP70, S100A9, VASN, IL27, IL20, RBP4, CD19, ITGB2, PDXDC1, UCP2, S100A8, TPP1, MTRR, IL10, MORC4, CCR9, EGF, TCN2, ARHGAP9, RNF123, APEH, MYO9B, POPDC3, IGF1R, GRM8, TUSC3, MMP7, CIITA, CCL5, COMT, PRKCE, IL6ST, AHR, APOB, IL6R, NLRP3, QRSL1, CD300LF, TFF2, STOML3, CHUK, ITGB6, GYPA

Column: pone.0157937.s007.xlsx-Supp_tableA_csv-Unnamed_20
Genes (398): BTN3A2, ITGA2, PPIL6, LY6G5B, RETN, HNF1B, PTH, NOS1, B4GALNT1, TMPO, NUDT1, PON1, MMP27, POLG, SLC22A3, TNFRSF1A, MTHFR, REV3L, SMAD5, CUBN, GRIK2, SLC2A10, TRPC1, TGFBR2, CSF3, SNX3, BDKRB2, OS9, TCF7, MMP20, SLC22A5, BMP4, ACTN4, PTPN22, ACE, TAPBP, ITGA4, IL23R, CD44, PPARD, MICB, NCR3, MAN1A1, IL12RB1, LRRC7, BLTP1, SOCS5, RING1, HJV, BRAP, IL4, BDNF, TRAF3IP2, CDH13, DDO, BMP7, MMP12, TLR4, AGT, FAM184A, GAD1, PRF1, IL10, IL7, INAVA, FASLG, FMN2, KLF11, PGM1, MARCKS, PDCD2, NRP1, TNF, GSC, MMP3, NFKBIA, ERAP1, EGFL8, OCA2, APOA5, ADORA2A, TPO, MTRR, RPF2, TRPM6, IL19, SMAD4, ZGLP1, ATP1A1, WASF1, PNPLA3, NEUROG3, C6orf47, HIF1A, PPT2, GCLC, ZGPAT, MMP8, HAVCR2, CDK11A, MC4R, VEGFA, GSTP1, CCL21, IL2RB, NOTCH2, SLFN12L, DSE, MEFV, HLA-DQA1, MOG, HLA-DOA, OSTM1, OAS2, MTRES1, PTGS2, MTNR1B, MMP19, MMP7, ADD1, C2, HDAC2, CALD1, INS, SIRPG, ANXA11, CXCL8, ARMC2, KNG1, MMP10, HSD11B2, REG1B, MTHFD1L, GPX3, FAS, REG1A, HLA-DRB3, GJA1, PKD2L1, CXCL10, IL1B, POMC, CTLA4, POU2F1, CDK6, HMOX1, C4A, ZFAT, NR2F2, NPHS2, HLA-G, AGTR1, HERC2, RAF1, ADAD1, RNF5, IL23A, PTPN1, POPDC3, HMGCS2, KIF5A, IL6ST, IL17RB, IL6, SESN1, M1AP, IFNG, APEX1, PRSS16, SELE, PAX2, SUV39H1, OLR1, IL1RAP, F5, C4B, PDSS2, PSMB1, ELMO1, IL6R, MMP15, RBM17, INPPL1, HSF2, MICAL1, HACE1, ZNF300, COL11A2, CD4, LIPC, IFNW1, SLC22A2, MTR, GAS6, HLA-B, EIF4H, MMP28, HLA-DQA2, SUV39H2, MIOX, RNPEPL1, HES1, MIA3, MMP25, NDST3, CR1, TGFB1, MIF, F2, ADAM33, SELP, ROS1, HLA-A, FN3K, LBP, MMP14, SP3, PDX1, CD28, RUNX1, SUOX, SCN5A, CD48, INSR, GPX4, PTGER4, C1GALT1, IAPP, BEND3, HMGA2, TLR2, PKD2, MMP17, PHOX2B, MMP26, RXRB, SPINK5, VWF, STAT1, CISD2, IL2, SLC2A2, GPR6, CRP, ZFAND6, ADD2, ITGAM, ITGB3, TG, MMP11, ICAM1, HSPA1B, NLRP3, IL21R, APOM, TYK2, PCIF1, ATG5, CDK2, CNR1, AMD1, SCGB1A1, TRPV1, TBXT, SELL, CNDP2, MTPAP, IRF8, LAG3, BID, CHN2, DLK1, CEP85L, PIK3R1, QRSL1, ABCC8, IFNB1, FBXO38, SMAD1, PLAU, SMOC2, CLEC1B, ADAMTS9, TAP1, PDCD1LG2, CBLB, CXCL9, HPD, NHERF1, BDKRB1, LAMA4, IL26, LMO7, IL18, TRDN, IL1RN, TDRD9, MBL2, SUMO4, CPVL, MMP13, MMP9, PYGL, MMP24, GJA4, GAD2, NELFE, IL20, TNFSF8, SMPDL3A, NOS3, CAPSL, TXN, MMP2, CD58, RSBN1, GIMAP5, LGALS3, BMP2, NOS2, UTS2, KIR2DS2, FAM135A, CRYAB, TNFRSF1B, FIG4, VWA7, BNC2, ZDHHC1, KLHDC1, NR2E1, PTPRN, HBB, ITGB2, FABP2, GTF3C6, CASQ1, SETD7, ABLIM1, PRRT1, UBD, FAM167A, HLA-DRB1, MMP16, PRKCSH, AARD, NPPB, OAS3, MPIG6B, NPY2R, CCR2, PKIB, NEUROD2, TNFSF15, SLC29A3, BTC, UNC13B, KIRREL1, DDX39B, CCL2, IGF2, AGRP, DCBLD1, PPARGC1A, TNFRSF14, TBP, SLC16A10, TNFRSF11B, APOA4, ZMIZ1, SHBG, CSF2, IL17RE, CFTR, MMP1, CEP135, ASCC3, SORCS1, ZAP70, NOTCH3, AGPAT1, ATXN2, SREBF1, BSN, SEL1L, SLC22A16, PREP, TCF20, NUS1, TGFBR1, TADA1, GLP1R, TNFRSF8, GHR, ARMS2, UMOD, CENPW, IKZF1

Column: pone.0157937.s007.xlsx-Supp_tableA_csv-Unnamed_21
Genes (199): SHANK3, OSTF1, RPS6KA3, PAK3, EFTUD2, UBE3A, TSPAN7, KAT6B, TCF12, FKTN, DCX, XPO1, GDI1, USP34, FXR2, DNM1, SYNGAP1, SST, JARID2, RNF128, PQBP1, TP53, AP1S2, MECP2, NR3C2, FOXG1, SETBP1, KIF4A, CD36, DAAM1, TBC1D7, ARID4A, RGMA, IL1RAPL2, KCNK9, SPTB, NRXN1, NSUN2, MAPT, NLGN2, SLC6A8, MBD5, RAB40AL, TBR1, SMARCE1, TBC1D24, FKRP, CHD8, SZT2, OCA2, CTNNB1, OBSL1, CASK, DTNBP1, KCNJ10, CPAP, ASPM, STXBP1, ACY1, LIN7A, GRIN1, CLASP2, ATXN1, ADGRG1, RRM2B, TBL1XR1, VLDLR, SLC16A2, KIF5C, GRIA3, ARPP21, GPC3, AKR1C2, FBN1, POMT2, VCX3A, ZEB2, CDKL5, UBR1, ADRB2, NDP, CRBN, IQSEC2, THOC6, CC2D1A, TFDP1, PSMB5, RAI1, EHMT1, ZBTB33, PLP1, SLC6A7, ANKRD11, HRAS, CAMK2A, KRAS, MYLIP, DEAF1, FMR1, RAB3GAP1, METTL23, ARHGEF6, STOML3, SYP, TRPM6, ARHGAP11B, LARGE1, MAX, PCDH19, AHSG, CRPPA, GPI, MCAT, RAB18, HUWE1, CUL7, MED12, USP9X, ARID1B, RORB, EEF1A2, ASXL1, CRP, MEF2C, TBXT, POU3F3, CADPS2, IL6, POMT1, SLC9A6, AUTS2, ARID1A, GPRIN2, TCF4, SCN1A, AP4B1, CNKSR2, IL1RAPL1, UPF3B, LRRTM2, RAB3GAP2, BRAF, TRAPPC9, SMAD4, POMK, L1CAM, HDAC4, SLC2A4, ATRX, SHANK2, CLIP1, CYREN, GMPR, PDE4D, ERBB4, MAP2K1, FBXO28, ALG13, MRPS9, HNRNPU, FOXP1, NCALD, B3GALNT2, DLG3, FOXB1, GCNT2, WASHC1, PHF6, ZMYM3, PGAP1, FOXP2, PRKAR1A, KSR2, CUL4B, VPS13B, BBS9, NMRK1, OPHN1, UBE2A, CEP290, ARX, KDM5C, STAG2, SMARCB1, SMARCA2, TFAP4, HMGB1, RTEL1, TCOF1, NSD1, SLC25A5, DMD, AFF2, B3GLCT, TUSC3, CCDC22, AKAP5, PLEKHG3, CHD2

Column: pone.0157937.s007.xlsx-Supp_tableA_csv-Unnamed_22
Genes (77): ROBO1, SOS1, KIAA0319, PTPN11, AKR1C2, MYO5B, LRRC37B, PSEN1, RNF135, MTR, RCAN3, PLA2G4B, TPH2, OMG, NEDD4L, DNAAF4, GCFC2, FMR1, KIAA0319L, GRIN2B, TDP2, HTR1D, MFSD6, TPH1, EPHB2, GUCY1A2, BDNF, NGF, FOXP2, NRCAM, NDST4, DCDC2, RAF1, CDK11A, TEFM, PLCB2, ADAP2, MRPL18, APOE, COMT, PCSK6, DRD1, GRIK1, MRPL19, ZNF804A, MEIS2, ATAD5, CMIP, NUAK1, ARID1B, SLC6A3, MAOA, PTEN, ACOT13, ADRA2A, SYNGAP1, SFT2D1, NF1, CDK11B, MYO18B, FAM43A, SLC2A3, PRTG, CRLF3, LSG1, ATP2C2, GTF2H5, SLC6A4, ZNF385D, APP, PRRT2, DAZAP1, DOCK4, BRAF, COL4A2, DGKI, SAMD3

Column: pone.0157937.s007.xlsx-Supp_tableA_csv-Unnamed_23
Genes (82): SLCO1B1, AMPD1, HLA-A, FKTN, MYOZ1, MYOZ3, MMD2, DES, ACE, AQP4, AR, RYR3, ATXN3, DMPK, ATP2B2, ANO5, TIA1, CAPN3, ATP2B3, SPP1, SGCB, RYR2, HTT, ATP2B4, PABPN1, FXN, ATXN1, DYSF, PYGM, SGCZ, ENO3, ISL1, HTR3B, CLCN1, HTR7, ATP2C1, LTBP4, KTN1, FHL1, TRIM17, DUX4, FKRP, RYR1, COQ2, POMT2, ATP2A3, TGFBR2, FMR1, KCNN3, ATP2C2, GAA, SGCA, LDB3, HLA-B, NOS3, HLA-DRB1, CPT1B, POMT1, ATP2A1, FLNC, CNBP, MMD, CPT1A, POMGNT1, MYOZ2, AGTR1, NEURL2, DMD, CPT2, CAV3, MBNL1, LAMA2, SGCG, ATP2B1, RMDN1, LARGE1, GNE, ATN1, TRIM11, MYH7, ATP2A2, APTX

Column: pone.0157937.s007.xlsx-Supp_tableA_csv-Unnamed_24
Genes (353): ASTN2, GRIK1, GABRR2, NTF3, LIF, GRIA3, GABRG2, MAGI2, ADORA2A, PTN, CNTN5, HCRTR2, IQCK, GRIN2A, DDC, SSTR4, UBE3A, SLC18A1, AVPR2, GRM4, HTT, MAP2K5, NTSR1, KCNN3, SSTR1, SLITRK1, GRK3, SSTR3, NGFR, HGF, AKAP9, SLC6A11, GRIA4, PIK3CG, TFIP11, CNTN1, NEUROD6, GABRQ, HTR2A, OLIG2, CARTPT, GABRP, ADORA3, ADORA2B, DRD3, SSTR2, GNB3, CCK, DRD2, FAAH, CHRM2, NCAM2, CPQ, CRHR2, PLCG2, GRIN2B, PDYN, ADRA1D, SLC1A7, CRIPT, ATP10A, THAP1, CNTFR, AUTS2, NLGN2, TNF, TOR1A, NRXN3, CRHBP, PRL, PCYT1A, PLCB4, HTR7, VIP, GABRA3, HTR2B, NGF, ATXN1, PDXK, NOS1, NTRK2, HTR6, SHMT1, ABCB1, GAL, SST, SKOR1, OXTR, DLGAP3, ALDH5A1, GALR1, COMT, TACR2, AGT, NRXN1, CNTN6, GRM5, AVPR1A, DRD5, CRH, SLC17A7, GHRHR, NPY5R, OPRM1, SLC6A2, SLC6A4, GABBR2, SLC1A3, NRP1, ADA, INHBA, GHRH, GDF2, PTPRD, DBH, AVP, GABRG1, CHRM5, NEUROD1, GRIA1, NRCAM, NTSR2, TSC2, PBX1, GABRA1, HTR3C, PLCD1, NPPA, NEUROG1, BDKRB1, GABRA2, PENK, GNRH1, L1CAM, NPY, GRM2, NPSR1, CHRNG, ADRB2, ADCYAP1, TACR1, GABRE, IL1B, GRIP1, GABRR3, SLC1A2, OPRK1, TRIM32, SLC6A5, TAC1, HCN4, NOS1AP, BDNF, VIPR1, HTR5A, HTR1F, DLGAP2, CHRNB1, SLC1A4, OPRD1, DRD4, GRP, BTBD9, PLCG1, DISC1, PICK1, MEIS1, UCN, NRG1, NOS2, SHMT2, SLC6A12, GABRD, HTR1D, TRHR, NBEA, CCKAR, SLC1A6, PAH, PPP1R1B, EGF, OCA2, ACHE, DBI, MAOA, ADRA1B, KDM4C, TPH2, CHRNB3, CYP2D6, GALR3, OLIG1, GRIK2, CNTN3, TAC3, NPR2, GABRA6, NKX2-1, SGCE, CRHR1, NPR1, OSM, SLC22A3, HTR1B, ESR1, DLG3, NTS, GLO1, PNMT, ADRB1, CDH2, CHRNB4, PRKCA, PMCH, ACTN2, PRODH, NTRK3, OXT, DRD1, S100B, NSF, INPP1, DLG1, CHRM1, HOXA1, NTRK1, CORT, NOS3, CHAT, NCAM1, HTR1A, TRH, SLC6A9, PLD2, GLRB, PLD1, SOD2, CALCB, MAOB, GMFB, RAPGEF4, ADRA2A, CNTN2, DTNBP1, HTR3B, ARHGAP35, LDLRAD3, GRM7, PLCD4, SLC6A1, GABRG3, LHCGR, SLC1A1, POMC, SLITRK5, SLC6A13, DSC3, NPPB, GABBR1, NPY2R, GNRH2, NRG3, AGTR1, LEPR, GAD2, GALR2, SERPINA1, CYP2C19, GCH1, UCP2, HTR3A, HTR4, HTR3D, NPR3, NR3C1, BDKRB2, DLG2, CHRND, PREB, ESR2, HTR1E, LEP, HOMER1, CCKBR, LYN, GRIK4, KNG1, NTF4, GLRA2, GRM3, SDC2, CHRM3, NLGN1, GLRA1, GRIA2, APOE, VIPR2, GDNF, HOMER2, CALCA, GABRR1, TEAD1, SLTM, SLC17A6, GLRA3, NPPC, EGFR, GRIN3A, CCL2, GABRB2, ADRA1A, GABRA5, GRM6, IMMP2L, PYY, PRLR, SYN1, HTR3E, HTR2C, TPH1, CHRNE, TRPM7, ASTN1, DLGAP1, NRXN2, GABRB3, LMX1A, RELN, MOG, GNRHR, SLC6A3, NFKBIL1, CNR1, TBXT, CNTF, GAD1, HCRTR1, MEIS2, NRG2, SV2A, DLGAP4, GRIK5, OLFM1, NEUROD2, NEUROD4, ADCYAP1R1, GRIK3, SHBG, NR3C2, CDH9, NSUN4, CHRNB2, CAMK1

Column: pone.0157937.s007.xlsx-Supp_tableA_csv-Unnamed_25
Genes (359): HOXA1, NPY1R, INHBA, APOE, SLC17A7, DLGAP4, AUTS2, GRM5, SLC6A3, NR3C2, CHRNE, NTRK3, NEUROD2, LHCGR, ARHGAP35, HLA-B, TACR1, TFIP11, CNR1, PENK, NRG1, DDC, CRH, AVPR1A, NPPB, GHRH, CNTN2, HTR1F, P2RX7, PNMT, PDXK, CRHR2, GRM4, PRKCA, TPH1, HCRTR1, HOMER2, GRIK1, GABRA3, NSUN4, CHRM2, CARTPT, LYN, NSF, CAMKK2, GRM2, BDKRB2, AKR1C3, GNRH1, PDYN, ASIC1, SDK2, FAAH, LEPR, L1CAM, RGS2, IL19, CREB1, HCRTR2, GRP, GLO1, ALDH2, BLOC1S6, GMFB, AGTR1, SLTM, RELN, OPRM1, GNRH2, CCK, EGF, DBI, PLCD4, VIP, GRIP1, GALR2, SSTR2, PPP1R1B, CLU, EGFR, CNTF, HLA-DRB1, ACE, RAPGEF4, HTR1B, NRXN1, DRD2, NRG3, PKP1, HTR1D, LDHB, OGG1, DLG2, CAMK1, ACHE, PLCG1, HTR1A, NPR2, DRD5, VIPR2, NRXN2, ADCYAP1, NPY5R, MAGI2, SRD5A1, NEUROD1, GABRA5, ASTN1, ACTN2, ADRB1, TRH, SLC1A2, GABBR1, PGR, OXT, GRK3, GALR3, OPRD1, GDF2, INPP1, BDNF, AGT, CREM, ANO2, GPX1, ALDH5A1, SLC1A6, GRPR, SDC2, SLC17A6, TAC3, AKR1C2, HTR3B, ADRA2A, GABRD, POMC, NEUROD4, GABRR1, NGFR, CHRM3, GRIK3, GRIA3, LDHA, GRM7, PIK3CG, OSM, PON1, SLC6A4, SSTR1, PLCG2, MANEA, SLC6A13, HTR1E, GABRQ, TBXT, UCN, DBH, CHRNG, SLC1A4, GRIN2A, DRD4, BDKRB1, IL10, DAOA, SLC6A11, SST, SLC1A3, NTRK2, AVPR1B, CHRNB1, NTRK1, NRCAM, GABRR3, GRIN3A, PREB, OCA2, CHRNB3, GABRP, HTR2B, DRD3, NPPA, NRG2, GABRA2, SLC6A1, SLC6A2, GALR1, TMEM132D, HTR5A, AR, CORT, AVPR2, GABBR2, PDE4B, CCKBR, PLD1, ADRB2, GRIK2, NGF, SLC6A12, ADORA2B, PLD2, PLCD1, SSTR3, NRP1, SLC1A7, NCAM2, TACR2, NPSR1, SSTR4, CHRND, HTR2A, NTF4, ASIC2, CHRNB2, NPS, NLGN1, CHAT, TSPO, GRIA4, PLEKHG1, LIF, GRM3, DTNBP1, ADA, TRHR, OPRK1, CALCA, TMEM98, GABRA1, CNTN1, PMCH, PICK1, P2RX4, CRHBP, NOS3, PTK7, ADRA1A, NOS1, GRIK5, PTN, GNB3, GABRE, NOS2, CNTFR, RGS7, NBEA, UBE3A, GLRB, TSC2, CRIPT, ATP10A, GRM6, CHRM1, CNTN6, SHMT2, GABRB1, HTR3A, MASP2, NPY2R, GRIA1, DLG1, GABRR2, MAOA, PER2, GLRA2, GAD1, NR3C1, SYN1, AVP, GLRA3, NPR3, NTSR1, MED12, S100B, GABRB3, NRXN3, CTSG, IKBKE, GRIK4, GABRA6, CCKAR, GDNF, DLG3, CALCB, ADORA1, GLRA1, HTR6, HTR7, PRL, COMT, CNTN3, ESR1, NLGN2, NTF3, MBL2, HTR4, PRLR, SHBG, GHRL, DISC1, NPY, ADORA3, PYY, SERPINA1, LSAMP, CHRM5, SLC1A1, DRD1, ADCYAP1R1, ASTN2, FXN, ABCB1, SLC6A9, CTNND2, VIPR1, ESR2, AKR1C1, ADH1B, LEP, NTS, SLC5A4, SLC6A5, MAOB, NPR1, TMEM132E, KNG1, PAH, SHMT1, PLCB4, AKAP9, CALCOCO1, GHSR, NPPC, GRIA2, ADORA2A, GAL, GABRG2, CNTN5, ADRA1B, ADRA1D, GAD2, NCAM1, NTSR2, HOMER1, GNRHR, GABRG3, GHRHR, NEUROG1, TAC1, GRIN2B, EFHC2, CRHR1, TPH2, GABRB2, ANKRD20A1, GABRG1, CHRNB4, OXTR, HTR2C
